Gene lists read by software from the paper's tables and supplementary files (Rummagene). Names were converted to human gene symbols, whatever the organism studied; row order is not kept.

Genes (8): GRIA1, SLC17A7, SLC32A1, SNAP25, STX1A, SYT1, SYT2, VAMP2
Column: main.nxml--Cortex
Caption: al., 2016. Quantitative analysis of the mRNA levels in the cortex, hippocampus and cerebellum (**Table 1**)  Expression levels of synaptic proteins transcripts in the cortex, hippocampus and cerebellum of the PRRT2 mouse line.The mRNA expression levels of various synaptic genes were analyzed by qRT-PCR in the cortex, hippocampus and cerebellum of WT, HET and KO mice. Statistically significant p values are marked in bold; one-way ANOVA and post-hoc Dunnett's test vs WT. Samples were run in triplicates from N = 3 mice per genotypeTargetVGATVGLUT1STX1VAMP2SNAP25SYT1SYT2SYP1GRIA1

Paper: PMC5321265
